Paper: PMC11095439
Gene lists read by software from the paper's tables and supplementary files (Rummagene). Names were converted to human gene symbols, whatever the organism studied; row order is not kept.

Column: ALZ-20-3290-s001.xlsx-Table_A1-Table_A1_Effective_number_of_tests_and_thresholds_used_for_single-variant_association_analysis_in_each_of_the_77_regions_from_the_Bellenguez_et_al_AD_GWAS; ALZ-20-3290-s006.xlsx-Table_A2-Unnamed_1
Genes (76): ABCA1, ABCA7, ABI3, ACE, ADAM17, ADAMTS1, ANK3, ANKH, APH1B, APP, BCKDK, BIN1, BLNK, CASS4, CD2AP, CLNK, CLU, COX7C, CR1, CTSB, CTSH, DOC2A, EED, EPDR1, EPHA1, FERMT2, FOXF1, GRN, HLA-DQA1, HS3ST5, ICA1, IDUA, IL34, INPP5D, JAZF1, KLF16, LILRB2, MAF, MINDY2, MME, MS4A4A, MYO15A, NCK2, PLCG2, PLEKHA1, PRDM7, PRKD3, PTK2B, RASGEF1C, RBCK1, RHOH, SCIMP, SEC61G, SHARPIN, SIGLEC11, SLC24A4, SLC2A4RG, SNX1, SORL1, SORT1, SPDYE3, SPI1, SPPL2A, TMEM106B, TNIP1, TPCN1, TREM2, TREML2, TSPAN14, TSPOAP1, UMAD1, UNC5CL, USP6NL, WDR12, WDR81, WNT3

Column: ALZ-20-3290-s006.xlsx-Table_A2-Unnamed_15
Genes (38): ABI3, ADAMTS1, APP, BLNK, CARF, CR1, DAPK2, DGKQ, ECHDC3, EED, FOXF1, GPX3, HLA-DQB1, INPP5D, MIEF2, MS4A4A, MTSS2, NCK2, NFYA, PLBD2, PPP4C, QPCT, RAB8B, RABEP1, RHOH, RPA1, RTF2, SDR42E1, SORL1, SORT1, SPATC1, SPI1, STMN4, TREM2, TRPM7, WNT3, ZNF473, ZYX
